Gene lists read by software from the paper's tables and supplementary files (Rummagene). Names were converted to human gene symbols, whatever the organism studied; row order is not kept.

Genes (42): MTTP, INPP5D, FANCD2, FANCG, RAC3, POU6F1, HECTD2, TSPAN5, KHDC1, SLC9A2, XKR9, SFXN2, ABTB3, METTL4, TRUB1, RTL8B, CENPU, ZBTB26, WDR6, MRS2, TFAM, PAK6, LPAR5, MCM2, PIDD1, TBC1D32, STOML1, PPCDC, DNASE1L1, PLCG1, MINDY1, NRSN2, WDR41, RRP1, RERG, E2F1, EGF, P2RY11, ZNF682, POLD1, RPAP1, CRTC2
Column: 41392_2023_1511_MOESM2_ESM.xlsx-E6b_Regulatory_unit_top_genes-Unnamed_889
Caption: to various clusters using well-established sets of marker genes (Fig. 3c and Supplementary Data **1**)  Supplementary Data 1

Genes (35): AMACR, RASSF5, ATP6V1C2, AP3B2, CARM1, PYDC1, ZNF573, P3H4, ZNF773, KIAA1614, ALOX15B, FAM117B, FGFR3, PPP1R3F, CEACAM7, NEDD4, DEDD, CMTR1, ERMN, FMO2, FOXE1, SCAMP5, KLK13, KLB, MAOA, AMDHD1, CA11, ZNF18, FAT2, GTF2H2C, RGCC, CST7, SPIN2B, TRIM74, USP40
Column: 41392_2023_1511_MOESM2_ESM.xlsx-E6b_Regulatory_unit_top_genes-Unnamed_890
Caption: to various clusters using well-established sets of marker genes (Fig. 3c and Supplementary Data **1**)  Supplementary Data 1

Genes (36): RNF180, L3MBTL4, ZNF443, ANKFN1, AREL1, FKBP11, RGMB, THAP10, AMN1, NEK3, ENTPD8, MATCAP1, ADAT2, KDELR3, NLRX1, TSHZ3, KLF16, ALKBH1, DAPK3, ZNF616, NFATC4, POLR3F, MTRF1, SLITRK4, ZNF880, SPTLC3, ARL9, VHL, GSTT1, SLC25A51, TMEM209, GATC, VWA2, HSPA12A, FKBP7, PLA2G2A
Column: 41392_2023_1511_MOESM2_ESM.xlsx-E6b_Regulatory_unit_top_genes-Unnamed_891
Caption: to various clusters using well-established sets of marker genes (Fig. 3c and Supplementary Data **1**)  Supplementary Data 1

Genes (43): ATAD2B, VASH1, CEBPE, EMP3, LYAR, STX4, MAGEB10, SHCBP1, ZNF589, LDLRAD3, MFSD6L, CD300LB, PLCB2, CREB3L3, TMIGD2, ASCL3, MYO1F, IL10, RHOXF1, KLRC4, MAPKAPK3, SDS, OLIG1, OSTC, TIMP1, PLA2G15, MAB21L3, SH3BP1, ATAD5, ASGR2, RS1, CHAC2, PALD1, ARHGAP15, WDR7, PNP, CEACAM3, CCR2, AOC3, PTPN22, SC5D, CAVIN4, TBC1D13
Column: 41392_2023_1511_MOESM2_ESM.xlsx-E6b_Regulatory_unit_top_genes-Unnamed_892
Caption: to various clusters using well-established sets of marker genes (Fig. 3c and Supplementary Data **1**)  Supplementary Data 1

Genes (46): SYNDIG1, TANGO6, CXCL3, NFAM1, LOXL3, NCF1, CCL3L3, NOD1, TNF, FUCA1, CORO7, ABI3BP, CEBPA, RRAS, ABCD1, SLCO2B1, MEGF9, NUPR1, CD28, IRF5, EXTL2, PLCB2, RASSF4, ZDHHC2, GPX3, CCL15, SLAMF6, SNTB1, RBP4, TNIK, CARS2, SLAMF8, PLD3, ITGB2, TMEM86A, MME, DOK3, PSAP, ZFP36, NFKBIA, CFD, DUSP2, LRP1, ADA2, PLTP, EGR1
Column: 41392_2023_1511_MOESM2_ESM.xlsx-E6b_Regulatory_unit_top_genes-Unnamed_893
Caption: to various clusters using well-established sets of marker genes (Fig. 3c and Supplementary Data **1**)  Supplementary Data 1

Genes (35): CCR2, FOXK2, ZNF215, FITM1, PTGS1, ADGRA2, GTF2H2C, HEATR4, MC1R, RANBP17, CD79A, ZNF34, NUP43, SPAG4, NR2C2, MMP9, MZB1, SUSD1, PARP10, FKBP11, DERL3, JCHAIN, EDA, EAF2, RLF, CNR1, SMCO1, RFC5, STAT5A, TNFRSF17, LMF1, MEI1, H4C1, NASP, WDHD1
Column: 41392_2023_1511_MOESM2_ESM.xlsx-E6b_Regulatory_unit_top_genes-Unnamed_894
Caption: to various clusters using well-established sets of marker genes (Fig. 3c and Supplementary Data **1**)  Supplementary Data 1

Genes (35): XYLB, PLSCR2, WDR89, GAGE10, EXD3, ANKRD23, NPIPB15, CAVIN4, FAM111B, C16orf86, MMRN1, SAV1, CTSL, ZNF354B, OXGR1, SLAIN1, H4C3, SEMA4G, CNOT8, PPP1R1A, ZNF485, TIMP1, TAMALIN, ZNF497, ATF2, MTMR12, GPRIN1, NAA40, ZBED1, GABPA, TMEM169, PLCH2, WNT5B, TTPAL, CSNK1G3
Column: 41392_2023_1511_MOESM2_ESM.xlsx-E6b_Regulatory_unit_top_genes-Unnamed_895
Caption: to various clusters using well-established sets of marker genes (Fig. 3c and Supplementary Data **1**)  Supplementary Data 1

Genes (40): BBS7, LMNTD1, RND2, DHRS7B, CCDC126, FXYD2, BACC1, C2orf76, TSPAN11, KIFAP3, SMOX, PRMT8, DRC11, FAS, SELENOO, PDLIM4, LAX1, IDNK, UACA, SIRT5, PIK3R2, MNAT1, ANKDD1B, RAVER2, ACD, TRAPPC12, FST, MAP9, OMA1, RAD50, PMS1, ADH7, PTCD1, FBXW9, SCGB2A1, LARS1, CCDC175, KCTD7, NSUN6, POP5
Column: 41392_2023_1511_MOESM2_ESM.xlsx-E6b_Regulatory_unit_top_genes-Unnamed_896
Caption: to various clusters using well-established sets of marker genes (Fig. 3c and Supplementary Data **1**)  Supplementary Data 1

Genes (34): ZNF687, DHTKD1, MYNN, COL13A1, MBTPS2, PDCD1LG2, MDGA1, CNGA1, LRRK1, TATDN2, PTEN, ZNF836, TMEM213, C19orf38, TNFRSF10A, ZNF7, KLHDC7B, BKGD, IKBIP, PCGF2, PID1, STYX, HNRNPH1, SPOCK1, MT3, ATP6V0A4, SLC34A2, ALG12, TMEM250, RAPSN, ANKRD40, HS3ST2, METTL18, SOX13
Column: 41392_2023_1511_MOESM2_ESM.xlsx-E6b_Regulatory_unit_top_genes-Unnamed_897
Caption: to various clusters using well-established sets of marker genes (Fig. 3c and Supplementary Data **1**)  Supplementary Data 1

Genes (39): MAPK9, OSM, ALOX15B, TRAPPC9, CYP2A6, VAPB, AVIL, METTL8, CDC42EP2, DIO1, TSSK6, MEP1A, KCNIP1, SSC5D, SNCAIP, TADA1, FIBIN, TNNT3, FCRL6, EVC2, VPS52, SYCE3, LDLRAD4, CFAP47, CLGN, RAD51AP1, TMCC2, HHATL, AQP8, MAST3, STRADB, ZBTB48, ZFYVE28, ERVFRD-1, CLIC5, KCNB1, PCOLCE, PSEN2, EFCAB6
Column: 41392_2023_1511_MOESM2_ESM.xlsx-E6b_Regulatory_unit_top_genes-Unnamed_898
Caption: to various clusters using well-established sets of marker genes (Fig. 3c and Supplementary Data **1**)  Supplementary Data 1

Genes (34): TRAM2, RELL2, PPP2R2B, PLCD4, SNN, TBCD, TAF6, ZNF354B, MYC, IL1B, RAPSN, ZNF296, ZNF513, SDC3, ZP3, LBX2, PNMT, UGT8, MCOLN3, NRGN, CYP26A1, CDC25A, NISCH, ING5, ATXN3L, DSC1, ZSWIM5, PLXNA3, NKX3-1, ARHGEF9, CLDN19, SPTBN4, GEN1, PTCH2
Column: 41392_2023_1511_MOESM2_ESM.xlsx-E6b_Regulatory_unit_top_genes-Unnamed_899
Caption: to various clusters using well-established sets of marker genes (Fig. 3c and Supplementary Data **1**)  Supplementary Data 1

Genes (30): TIMM22, TNC, SLC6A15, SLC16A1, JPH1, KBTBD11, METTL8, ZNF534, ITGA6, ITGB4, CDR2, LAMC2, TPCN2, LAMB1, FSCN1, S100A2, PRKCB, AMIGO1, AASS, ZNF160, CD163L1, RTN4RL2, GJB2, UBR1, COL17A1, ITGA3, PPP1R14D, SLC13A2, DENND1A, GZMH
Column: 41392_2023_1511_MOESM2_ESM.xlsx-E6b_Regulatory_unit_top_genes-Unnamed_900
Caption: to various clusters using well-established sets of marker genes (Fig. 3c and Supplementary Data **1**)  Supplementary Data 1

Genes (35): RYR3, EP400, DTHD1, MYO7B, ARL6, VNN1, HRK, C16orf54, CDH2, NATD1, OXT, SDC3, CDKL2, ASPM, DYRK3, LRRC45, ZNF329, NSDHL, HSPA12A, NKIRAS1, STX2, CDC20B, CASD1, CCZ1B, PPP1R10, FARS2, PRCD, NELL2, EFCAB12, SAP30, SH3BP5L, SEMA3E, REEP1, NRXN3, BCL9
Column: 41392_2023_1511_MOESM2_ESM.xlsx-E6b_Regulatory_unit_top_genes-Unnamed_901
Caption: to various clusters using well-established sets of marker genes (Fig. 3c and Supplementary Data **1**)  Supplementary Data 1

Genes (46): KBTBD2, CDT1, PCNA, GLYCTK, RAD51, FICD, DTL, MCM3, SPATA21, INAFM1, HECTD2, FEN1, PCDH9, PHTF2, TYMS, TP53, GINS2, BRCA1, CCDC28B, LAMA3, SLBP, FADS1, RASSF8, HELLS, IQGAP3, SKP2, HDAC10, LRRC75A, DIRAS3, MCM5, MCM7, IPCEF1, PYHIN1, ZNF625, GINS4, E2F1, UNG, IGF1, TFAP4, RRAS, DUT, TFDP1, NDUFAF5, DENND4A, CDCA7, ERCC4
Column: 41392_2023_1511_MOESM2_ESM.xlsx-E6b_Regulatory_unit_top_genes-Unnamed_902
Caption: to various clusters using well-established sets of marker genes (Fig. 3c and Supplementary Data **1**)  Supplementary Data 1

Genes (47): PIGU, PSTK, TRUB2, AIFM1, PARD6G, AARS2, CHAC2, HSPA14, GNPDA1, PKM, IL34, GRP, SLC1A4, MYEOV, EPHX3, EGFR, NME3, RINL, POMGNT1, EXOSC9, LIF, DRG2, DHODH, ENO1, PPP5C, PRMT3, FHDC1, CCDC142, UMPS, EPHX2, SULF2, SMARCB1, HASPIN, POC1A, FHL3, AVIL, ADA, TMLHE, CDK2, SEMA4A, MAP10, UTP4, GPS1, SRRT, PHKA2, BANK1, SEMA4B
Column: 41392_2023_1511_MOESM2_ESM.xlsx-E6b_Regulatory_unit_top_genes-Unnamed_903
Caption: to various clusters using well-established sets of marker genes (Fig. 3c and Supplementary Data **1**)  Supplementary Data 1

Genes (40): RASSF4, KPNA2, TNFSF15, GPSM2, XKR9, PXMP4, POLR3F, C5orf34, OLFM2, NXPH4, ACY3, AUNIP, BBOX1, ZNF354A, RAD9B, KIFC1, OSGIN1, ZNF180, SERPINB7, LANCL3, NTS, INCENP, NUDT6, AMH, ZMYM1, CCNB1, CDCA7, ADA, ALDH1B1, GPR65, TF, PINX1, RMDN2, PANK1, NOTCH1, RASSF9, DNA2, TMEM132A, NME1-NME2, RBM45
Column: 41392_2023_1511_MOESM2_ESM.xlsx-E6b_Regulatory_unit_top_genes-Unnamed_904
Caption: to various clusters using well-established sets of marker genes (Fig. 3c and Supplementary Data **1**)  Supplementary Data 1

Genes (46): TRIB3, SOCS2, KLF10, OGDH, GBA1, RHOB, EPHX3, SOCS3, DYRK3, PPIF, ARID5A, ROBO2, ALKBH1, PDE1C, ACOT7, VWA1, EVA1B, SLC3A2, IER5L, IL1A, FAM81A, JUNB, ZDHHC20, KLF2, SNAI1, TTC22, ARHGAP27, KLK13, TSC22D3, CDC23, HPGD, DUOXA2, HSPA6, COMMD5, UNC13D, SESN2, POLR3B, ARMCX1, SPRR2D, C1QTNF9, CREB5, RHCG, DHX35, JUN, FAM153A, DDIT3
Column: 41392_2023_1511_MOESM2_ESM.xlsx-E6b_Regulatory_unit_top_genes-Unnamed_905
Caption: to various clusters using well-established sets of marker genes (Fig. 3c and Supplementary Data **1**)  Supplementary Data 1

Genes (37): GATB, B4GALT7, HECTD4, YTHDC2, SELENOO, P3H4, VWA7, HSPA12A, CAPN9, DMXL1, KANK1, TLL1, IL19, RCBTB2, THNSL2, BBC3, PDE2A, FST, PBRM1, FGF11, SP5, CNOT2, NUP88, PPIE, METTL2B, ECE2, ETV1, LDAF1, MRM1, PFKM, ZBTB3, MEX3D, PRRT2, C17orf100, ARHGEF38, B3GNT9, NKAPL
Column: 41392_2023_1511_MOESM2_ESM.xlsx-E6b_Regulatory_unit_top_genes-Unnamed_906
Caption: to various clusters using well-established sets of marker genes (Fig. 3c and Supplementary Data **1**)  Supplementary Data 1

Genes (37): LUC7L3, KALRN, C16orf89, UTY, TNFRSF18, AGAP3, EFNA3, SMYD4, PPP1R9A, NPNT, ATRX, PGBD2, PBX3, SPOCK3, TYW1, CPLX2, FITM1, FBXL16, CHD6, ZNF441, KCNQ3, USP9Y, ZNF429, MT3, NALF1, ZNF804A, DRD2, CCDC174, ATP6V0D2, RPAP2, THUMPD2, RNPC3, ARV1, MBD5, KCNJ6, ELN, NEU4
Column: 41392_2023_1511_MOESM2_ESM.xlsx-E6b_Regulatory_unit_top_genes-Unnamed_907
Caption: to various clusters using well-established sets of marker genes (Fig. 3c and Supplementary Data **1**)  Supplementary Data 1

Genes (46): ZNF12, TTPAL, SPRR1A, SPIN4, POU5F2, NOTCH3, ANKRD22, CAPN14, ENTREP3, IGSF3, DEFB1, MT3, MAP4K5, DONSON, AMIGO1, SIRT7, ANAPC1, PRB2, CDK19, SLC25A40, ZNF219, PPM1F, HS3ST2, IRX2, RHBDF1, NCAPG2, GRHL3, FAT1, SERPINB13, JDP2, PLCG1, UPK2, KCNJ12, PLCD1, SLC2A12, FITM1, BRIP1, LYPD3, BDKRB1, SACK1A, HACE1, NXPE3, PKP1, SPIRE1, SPRR1B, MIGA2
Column: 41392_2023_1511_MOESM2_ESM.xlsx-E6b_Regulatory_unit_top_genes-Unnamed_908
Caption: to various clusters using well-established sets of marker genes (Fig. 3c and Supplementary Data **1**)  Supplementary Data 1

Genes (34): ASPHD2, STAT5B, ACCS, BCS1L, NCDN, MFSD11, CLIP2, ZNF843, ZNF208, TEX22, TCEAL2, LSMEM1, EBF4, FOXA3, ZNF526, ODF2L, SHBG, STK26, METTL6, PLN, ZNF426, SCNN1G, SIRT1, NPIPB4, VPS37A, LAG3, CNR1, PDE7A, PRMT2IP, CCDC88B, USP3, AUH, RABGEF1, ATP6V1C2
Column: 41392_2023_1511_MOESM2_ESM.xlsx-E6b_Regulatory_unit_top_genes-Unnamed_909
Caption: to various clusters using well-established sets of marker genes (Fig. 3c and Supplementary Data **1**)  Supplementary Data 1

Genes (34): ZEB1, ALPK1, AMACR, MOSMO, PLCD4, UBP1, USP49, TBC1D8B, SETD9, RAI2, FAM151B, PCDHGB7, HSPA14, C19orf18, TCAF2, ZDHHC8, VPS13A, LRFN4, NPIPB15, RND1, IFFO1, RASD1, DHRS11, ZNF230, CLDN15, ALAS2, EAF1, CNGB3, DIRAS1, PUS3, CERS2, FXYD2, COX7B2, MYO9A
Column: 41392_2023_1511_MOESM2_ESM.xlsx-E6b_Regulatory_unit_top_genes-Unnamed_910
Caption: to various clusters using well-established sets of marker genes (Fig. 3c and Supplementary Data **1**)  Supplementary Data 1

Genes (40): M1AP, TMEM8B, PRPF4, ESRRA, LRRC69, GPR155, TNFRSF11A, COPS8, RNF150, EHD3, NMNAT3, ZFP3, CABYR, PNP, COL9A2, RBMS2, PHTF2, MAPK8IP1, UBE2S, XKR8, SOX12, LAYN, FGF12, CHCHD10, DISC1, ZMIZ2, SECTM1, KDM2B, NAXD, ANO7, MCRIP2, TSPAN2, RAET1G, NHSL1, PUS1, FBXL14, MCM2, RAC3, LCLAT1, HEXIM2
Column: 41392_2023_1511_MOESM2_ESM.xlsx-E6b_Regulatory_unit_top_genes-Unnamed_911
Caption: to various clusters using well-established sets of marker genes (Fig. 3c and Supplementary Data **1**)  Supplementary Data 1

Genes (38): ATP9B, COL6A2, FBXL6, CDH7, FAM76B, LACC1, RIMKLB, GLYATL2, INPP5A, COPZ2, CCNB2, VASH1, FAM241B, MS4A1, GBE1, PLA2G4C, AZU1, RFC3, TTPAL, MTPAP, PNPLA3, BRCA1, TSPAN33, CFH, HNF4G, FAM219B, BTBD8, ARL14EP, SH3BP5L, ADCY3, SLC9A7, PTPRJ, SP2, NEUROD2, NUMBL, CENPH, ELOVL7, ZACN
Column: 41392_2023_1511_MOESM2_ESM.xlsx-E6b_Regulatory_unit_top_genes-Unnamed_912
Caption: to various clusters using well-established sets of marker genes (Fig. 3c and Supplementary Data **1**)  Supplementary Data 1

Genes (48): CTNNB1, SLC16A10, AIFM2, RAB6B, ZNF33B, ATOX1, SLC26A2, SOD2, GLA, PLA2G7, HTRA4, HSD11B1, FNIP1, SON, CASP1, PIM1, IL18BP, RSAD2, TALDO1, MRNIP, CAMKK1, PLGRKT, EML2, AK1, SAA1, SAA4, ZNF561, HS3ST2, ADHFE1, TUBB4A, ALDH16A1, YARS2, CIRSR, PDE6G, CCDC61, CTSL, ZMYM6, TCEAL3, SOAT1, RAB32, TRPM2, RIT1, LRRIQ3, MRAS, TEKT1, FDX1, ATP6V1F, SAA2
Column: 41392_2023_1511_MOESM2_ESM.xlsx-E6b_Regulatory_unit_top_genes-Unnamed_913
Caption: to various clusters using well-established sets of marker genes (Fig. 3c and Supplementary Data **1**)  Supplementary Data 1

Genes (43): ID1, CDC25B, ATF2, IKZF3, PTP4A3, RNF125, LTB, HENMT1, SLC16A2, ZNF571, SLC23A3, NAF1, TM2D2, CDKL5, SOX18, PCBP4, TRAM2, LXN, ISOC1, WNT3, RNFT2, TOP3A, CBFA2T3, RGS5, AVIL, TFIP11, TRIM59, CLEC5A, PIP5KL1, TNS2, ARMC5, MAN1C1, ZNF469, CYREN, GPR84, DNHD1, EXO5, RBM34, MED20, ZNF101, ZNF414, PCTP, SIDT1
Column: 41392_2023_1511_MOESM2_ESM.xlsx-E6b_Regulatory_unit_top_genes-Unnamed_914
Caption: to various clusters using well-established sets of marker genes (Fig. 3c and Supplementary Data **1**)  Supplementary Data 1

Genes (46): NUAK1, PLCB2, CDH5, CXorf38, TLR4, FES, RNASE6, TMSB4X, UHRF2, FCGR3A, PLXND1, SLC26A4, APLNR, FAM78A, CTSD, ITGAX, SLC68A1, OR2AT4, ADAT2, HEXA, FOXN2, KCNMA1, LAPTM5, SLC11A1, PEG10, QTMAN, ATP10A, SHROOM4, PGM5, SLC29A3, LRFN4, SELENOP, DLEU7, PSAP, NOTCH4, GRK3, MS4A7, LRP1, MICAL1, ARHGAP31, DISP1, JAML, RASSF3, DENND1C, GARRE1, SKAP2
Column: 41392_2023_1511_MOESM2_ESM.xlsx-E6b_Regulatory_unit_top_genes-Unnamed_915
Caption: to various clusters using well-established sets of marker genes (Fig. 3c and Supplementary Data **1**)  Supplementary Data 1

Genes (34): TFEB, SERHL2, RAB40AL, GZMM, ZNF431, ADHFE1, SNX11, SLC35G3, CCNB2, TEFM, FECH, MUC2, COBL, HINT3, SYT13, HP, TMEM88, ZNF565, NEURL1, IL2RB, LFNG, OXNAD1, NPW, ZNF853, RAB6B, TPSAB1, VCF1, ACTA1, IL27RA, CDK18, EFNB3, NPM2, CFAP61, TCF21
Column: 41392_2023_1511_MOESM2_ESM.xlsx-E6b_Regulatory_unit_top_genes-Unnamed_916
Caption: to various clusters using well-established sets of marker genes (Fig. 3c and Supplementary Data **1**)  Supplementary Data 1

Genes (37): BPIFB2, CSMD1, NPAS3, CRH, NUDT7, CERS2, YY2, ZNF324B, SPATA12, ZNF415, CNTNAP3B, RNF41, AKR7A3, NLRP12, YARS2, ARHGAP44, ADAMTS14, ZNF627, ZNF518B, POGZ, PIGL, GYG2, NPR1, EDA, FAM185A, LYRM9, HNF1B, RNASEK, ZNF613, TCTN3, ZFP1, FAM193A, SUSD3, SIAH3, REG4, PDE1A, RNF113A
Column: 41392_2023_1511_MOESM2_ESM.xlsx-E6b_Regulatory_unit_top_genes-Unnamed_917
Caption: to various clusters using well-established sets of marker genes (Fig. 3c and Supplementary Data **1**)  Supplementary Data 1

Genes (42): RGCC, TMEM191C, CNRIP1, KRT1, HHEX, SLC18A2, BTNL9, LASP1NB, PRSS57, GATA1, GFRA3, ASB4, ABCC2, DNAJC22, VWA5A, LSM11, TPSG1, HPGDS, SIGLEC10, DENND1A, CDC20B, GRAP2, LTC4S, CPA3, MS4A2, ITGA2B, KCNH2, LYL1, ENO3, IL33R, GOLGA6L4, GATA2, HDC, GPR35, TSPAN32, DCLRE1B, TPSAB1, SVOPL, COPS8, SPDYE3, SPINK2, SAMSN1
Column: 41392_2023_1511_MOESM2_ESM.xlsx-E6b_Regulatory_unit_top_genes-Unnamed_918
Caption: to various clusters using well-established sets of marker genes (Fig. 3c and Supplementary Data **1**)  Supplementary Data 1

Genes (42): IL2RB, STK17B, GATA3, IL33R, IL32, C14orf132, ZBTB32, TNFRSF13B, DHRS7B, P2RY14, ZNF235, LYL1, APOBEC3G, SYTL3, TRIT1, FOXP3, JAKMIP1, MS4A1, NIT1, BLK, TIGIT, TPSD1, P2RX1, HPGDS, RHOH, GZMB, CTLA4, SIRPG, CPA3, NFATC1, IL2RA, LAIR2, SH2D2A, BATF, PTPN7, LAT, SAMSN1, TRDMT1, RCSD1, ABHD6, RAC2, ALKBH6
Column: 41392_2023_1511_MOESM2_ESM.xlsx-E6b_Regulatory_unit_top_genes-Unnamed_919
Caption: to various clusters using well-established sets of marker genes (Fig. 3c and Supplementary Data **1**)  Supplementary Data 1

Genes (37): TFPI2, RWDD2A, STAT5B, CATSPERB, MMP10, ZNF90, PRPF3, TRPM6, PTPN14, TAF7L, ROBO3, AR, FUT4, TMX3, PARN, CCM2, SLC1A2, CCN1, TNNC1, MBNL3, SP5, DDX28, RAPSN, SIX2, FGF9, MGAT3, OGDH, GMIP, FBXO32, SASH3, UTS2B, ZNF304, CCDC110, PLA2G4A, CYP1A2, SHB, GSDMB
Column: 41392_2023_1511_MOESM2_ESM.xlsx-E6b_Regulatory_unit_top_genes-Unnamed_920
Caption: to various clusters using well-established sets of marker genes (Fig. 3c and Supplementary Data **1**)  Supplementary Data 1

Genes (44): SCGN, ADCYAP1, HLA-A, FAAH, TUBGCP6, HIC2, TRPV6, YY1AP1, CALCA, NRTN, STAM, SNAP25, RNF113A, GP2, C17orf58, HHATL, SGIP1, PAQR3, PHGR1, SLC4A1AP, STX1A, UPK2, SCG3, CHGB, CLEC5A, EPHX3, KBTBD6, MAFA, F13A1, SDR16C5, QPCT, SLC38A10, CHKB, UCHL1, SOX1, FAM227B, SPIN2B, CTU2, DNAJC12, STK17B, NARS2, SCG2, IRX2, QSOX2
Column: 41392_2023_1511_MOESM2_ESM.xlsx-E6b_Regulatory_unit_top_genes-Unnamed_921
Caption: to various clusters using well-established sets of marker genes (Fig. 3c and Supplementary Data **1**)  Supplementary Data 1

Genes (36): PELP1, SLC9A6, ASIC1, CST1, RFX1, MAGOHB, PRKACB, PLCB1, SLC35E3, SH2D3C, OVGP1, NUDT18, ZNF559, NAPEPLD, CFAP58, NLRX1, TMEM229B, GATA2, CHST6, ENTR1, GPANK1, RSPH10B2, TEX2, AP1S3, ZNF610, PSMC6, CDKL3, GOLGA6L2, MORC4, ENTREP3, PRICKLE3, SPR, KRT6B, ZW10, PKP1, HSPA1L
Column: 41392_2023_1511_MOESM2_ESM.xlsx-E6b_Regulatory_unit_top_genes-Unnamed_922
Caption: to various clusters using well-established sets of marker genes (Fig. 3c and Supplementary Data **1**)  Supplementary Data 1

Genes (36): EPHX3, HP, ZNF408, HPR, ABHD6, PUM3, ACE2, PRMT6, TGFB2, MGAT3, ZNF681, LYG1, MB21D2, STX19, SUPT7L, SLC25A32, POLI, ADCY3, CSRNP2, FOXE1, ZNF692, WDR53, ZNF200, RRS1, FRMPD1, SIAH3, LPAR1, ANKRD37, PPIL1, MAP7D3, CDC42EP2, NLGN4Y, SARS2, RBM15, ANO7, GAS1
Column: 41392_2023_1511_MOESM2_ESM.xlsx-E6b_Regulatory_unit_top_genes-Unnamed_923
Caption: to various clusters using well-established sets of marker genes (Fig. 3c and Supplementary Data **1**)  Supplementary Data 1

Genes (45): GMPPA, SH3RF3, RAB10, MZT1, CS, ATP12A, TMEM71, TMT1B, UBE2S, PIK3R5, SH3TC2, SELENOT, UBE2N, ELP4, CNN3, CERS2, PLA2G7, TROAP, TIGD1, MYBL2, ACTB, COL17A1, CALCRL, LRR1, C11orf24, C2orf72, NMT2, PSRC1, PTPRB, SAPCD2, ZNF138, HYCC1, UBE2I, PFN1, BIRC5, ING1, LIN9, LTB, SRSF3, LAIR2, UPK1B, BLOC1S2, MUC5B, RGCC, NOC3L
Column: 41392_2023_1511_MOESM2_ESM.xlsx-E6b_Regulatory_unit_top_genes-Unnamed_924
Caption: to various clusters using well-established sets of marker genes (Fig. 3c and Supplementary Data **1**)  Supplementary Data 1

Genes (44): DDX17, ASH1L, WWTR1, MYO9A, PKN3, GABRE, NID1, SPEN, NFIB, BKGD, UTRN, ZC3H7A, LRRC17, IL6ST, NEU4, TSTD2, SESN3, MET, ABCC4, IL1R1, PDE12, RHOU, HIPK3, EIF4B, PIK3C2A, CLCN2, COBL, VPS13C, AKR1C2, AKR1C1, DDX3Y, ADD3, FRY, KDM5D, ASAH2B, SMARCA1, AP3B2, DCUN1D4, PLCB4, DGKH, DNASE1, MEMO1, OTUD7B, MATR3
Column: 41392_2023_1511_MOESM2_ESM.xlsx-E6b_Regulatory_unit_top_genes-Unnamed_925
Caption: to various clusters using well-established sets of marker genes (Fig. 3c and Supplementary Data **1**)  Supplementary Data 1

Genes (45): PALM2AKAP2, TF, NPTXR, PNLDC1, PAGE5, DNAJC18, CARD14, TMPRSS11D, MATN3, TBC1D2B, CD6, FBXL14, KLHL21, ZNF595, TMCO5A, GCNT2, ACSS2, G6PC1, ACKR1, PRRT3, KLB, PCDHB4, IL1R2, EFNB3, SECTM1, CBLB, SCFD2, GNL3L, HAPLN3, RNF224, PWP2, AQP10, LRRC18, C10orf67, CFI, PDK2, NBPF15, CDH24, BBS10, TRMT10B, HYAL2, PRKD2, PRCP, METTL4, ZCCHC2
Column: 41392_2023_1511_MOESM2_ESM.xlsx-E6b_Regulatory_unit_top_genes-Unnamed_926
Caption: to various clusters using well-established sets of marker genes (Fig. 3c and Supplementary Data **1**)  Supplementary Data 1

Genes (39): IRF5, IPMK, IRX5, NICN1, SLC6A16, ITGB2, SP140, CGN, CKMT2, ARX, NPIPA5, EDA, HSPB7, NEO1, GPR42, ZC3H11D, DDO, FAM169A, MPDZ, ADH7, THADA, ABITRAM, BKGD, C21orf91, AKAP10, PLG, ASIC1, ZNF627, ZFAND4, SCN7A, SOD3, ELMOD2, RNF138, WDR24, GPAM, B3GNT5, SYCE3, PHEX, CD22
Column: 41392_2023_1511_MOESM2_ESM.xlsx-E6b_Regulatory_unit_top_genes-Unnamed_927
Caption: to various clusters using well-established sets of marker genes (Fig. 3c and Supplementary Data **1**)  Supplementary Data 1

Genes (44): ZGLP1, APOBR, PCP4L1, PYGB, ALDH1A3, CYTH4, CCL15, NOM1, ZYX, FRMD4A, PLCB2, QPRT, PAQR6, PNPLA6, NOTCH1, SMAP2, TMEM135, CEBPA, SLC2A6, POLR3H, GBP5, SIX5, ZNF385A, TTC7A, ITGAL, GAB3, ANKRD44, GAS2L3, GNS, FBXL14, VEGFB, LRP1, LPCAT2, MEGF9, BCAT1, PRAM1, CD81, FFAR4, PLOD1, PLEKHO2, CSPG4, SETMAR, PPM1D, NLRP2
Column: 41392_2023_1511_MOESM2_ESM.xlsx-E6b_Regulatory_unit_top_genes-Unnamed_928
Caption: to various clusters using well-established sets of marker genes (Fig. 3c and Supplementary Data **1**)  Supplementary Data 1

Genes (38): FARP1, SETMAR, ACTR3B, ATP1A1, HOXB3, AGL, GAS7, MT1X, CA8, KCTD2, PPARGC1A, WDR3, BNC2, APBA3, FBXL7, PIP4K2B, PTPRG, ZSCAN18, EGFR, PTGER3, BRD3OS, HOMER1, FAM3B, CHCHD10, AKAP7, STAC2, SMARCAL1, PTPRZ1, CWC22, TBC1D3G, LMNTD1, PYGB, MCC, CATSPERE, RASSF6, STAP1, ZC3H8, LRRC43
Column: 41392_2023_1511_MOESM2_ESM.xlsx-E6b_Regulatory_unit_top_genes-Unnamed_929
Caption: to various clusters using well-established sets of marker genes (Fig. 3c and Supplementary Data **1**)  Supplementary Data 1

Genes (49): MAP4K4, S100A7, TBC1D15, NDRG1, PLA2G7, CRABP2, S100A14, SAP30BP, EIF4EBP1, SPINK5, MT2A, SERPINB5, DAGLA, ASB7, SFN, TAGAP, S100A9, MED8, HMGA2, S100A8, LYPD3, AK1, KRT4, MT1E, SDS, TXLNB, SERPINB2, CLEC2B, ZNF750, PTGR1, TMEM47, PIGU, GJB6, TINF2, PHLDA2, HIKESHI, MUCL1, KAZN, TIMM13, ALOX15B, ANKRD22, FAM221B, TXNDC17, SUSD4, ACOX2, PDE4C, DSC3, GJB3, CHM
Column: 41392_2023_1511_MOESM2_ESM.xlsx-E6b_Regulatory_unit_top_genes-Unnamed_930
Caption: to various clusters using well-established sets of marker genes (Fig. 3c and Supplementary Data **1**)  Supplementary Data 1

Genes (40): FBXL2, PEAR1, PRDM10, NDUFAF7, TRAPPC8, DTWD2, POC1A, DIP2A, INTS9, ZNF483, SPATA6, BEND3, KRABD5, RUSC2, MIER3, FHDC1, GBP1, SCAI, VXN, DYM, ADO, ZNF747, ZNF142, EIF4ENIF1, ABCB10, GOSR1, MAML3, IL17RD, TMEM52, NAA40, FER1L6, PLCB2, GTF3C2, SKA3, COX4I2, CTNS, PIGA, SERHL2, STK32C, HECTD2
Column: 41392_2023_1511_MOESM2_ESM.xlsx-E6b_Regulatory_unit_top_genes-Unnamed_931
Caption: to various clusters using well-established sets of marker genes (Fig. 3c and Supplementary Data **1**)  Supplementary Data 1

Genes (33): ZBTB6, KCTD15, TLL1, ADAT2, POU2AF3, SYNC, DPF1, CTPS2, LOXL4, TBKBP1, IL12A, KLHL41, ANKRD27, AARS1, HDGFL3, GALNT13, CAPN7, ACTR3C, PRSS16, EID3, ZNF214, TIPE3, AMPH, PYGO1, ACTL6A, TEX10, PPP1R8, DCAF17, MACF1, HSPBAP1, MROH7, GTF3C4, ZNF473
Column: 41392_2023_1511_MOESM2_ESM.xlsx-E6b_Regulatory_unit_top_genes-Unnamed_932
Caption: to various clusters using well-established sets of marker genes (Fig. 3c and Supplementary Data **1**)  Supplementary Data 1

Genes (44): BOC, HEATR3, FBXO8, E2F3, WDR41, C16orf54, KLRD1, FOXRED1, WDFY4, CDC42SE1, CDT1, KLRB1, LGALS2, CLEC9A, XCR1, CENPP, MYBL1, CASP6, PRF1, MTFP1, NKG7, GJB2, MATK, MCM6, LTB, GNLY, SPATA12, OSM, OSR2, SH2D1A, LYPD5, PCED1B, TRAF3IP3, AP3M2, GZMM, NUP54, STK17B, FEN1, CD7, PYGO1, SAMD3, NUP188, MYOM2, MCM2
Column: 41392_2023_1511_MOESM2_ESM.xlsx-E6b_Regulatory_unit_top_genes-Unnamed_933
Caption: to various clusters using well-established sets of marker genes (Fig. 3c and Supplementary Data **1**)  Supplementary Data 1

Genes (43): SUPT20H, RIPOR3, KLHDC7B, TLR10, ADGRE2, KDM6B, WNT4, KCTD7, PPRC1, TNFAIP3, PTCD1, SELL, TAGAP, CRX, KIAA0040, EXOC3L4, ICAM1, C1orf167, SLC12A8, PLAU, CD69, IQCN, GINS3, IL17C, CEP128, ANGPTL4, CEACAM6, ATXN1L, FITM2, NR4A1, GPR20, ZNF562, IRS1, NFKBID, LAMA2, TRAF1, PTPRE, PIEZO1, FOSB, TMEM200B, NFKBIE, NFKB2, EXD2
Column: 41392_2023_1511_MOESM2_ESM.xlsx-E6b_Regulatory_unit_top_genes-Unnamed_934
Caption: to various clusters using well-established sets of marker genes (Fig. 3c and Supplementary Data **1**)  Supplementary Data 1

Genes (43): IL1RAP, MAN2A2, PDIK1L, SLC35G2, ZMIZ2, ATP7B, MIER3, MT1F, MIER2, PTGR2, ADRB1, XYLT2, MED17, FGFRL1, FLNC, CLASRP, SAMD1, DHX8, TSPAN5, SDF4, DDR2, BEND3, TRMT61A, DRAXIN, WASF3, HCFC1, SUCLA2, TRIM66, GRAMD1B, AMPD1, PXDC1, MYRF, CDK3, ABCD4, NUAK2, CLEC16A, CENPL, MTURN, MATN4, MYL5, ANTXR2, ZC3H6, SEC16B
Column: 41392_2023_1511_MOESM2_ESM.xlsx-E6b_Regulatory_unit_top_genes-Unnamed_935
Caption: to various clusters using well-established sets of marker genes (Fig. 3c and Supplementary Data **1**)  Supplementary Data 1

Genes (39): FXYD2, VPREB3, ACD, ZNF408, EHD2, ITPKA, MTOR, CAGE1, ZNF337, GYS1, NUDT7, PLEKHF2, PARD3B, TKFC, SERTAD4, KAT2A, TTPA, DHX58, SLC27A4, JPH4, SLC25A19, CD109, RAB12, EPB41L2, GINS2, EFS, CCDC169, ZMYM3, TRIM52, SPRTN, PODN, TP63, ERCC8, C2CD4B, ZNF25, EIF3CL, RAB42, DUSP11, ZNF614
Column: 41392_2023_1511_MOESM2_ESM.xlsx-E6b_Regulatory_unit_top_genes-Unnamed_936
Caption: to various clusters using well-established sets of marker genes (Fig. 3c and Supplementary Data **1**)  Supplementary Data 1

Genes (33): CEP57L1, BTNL8, NUDT13, ALAS1, INAFM2, P4HA1, KIF18A, ZCWPW2, FAR2, FBXO10, PTPDC1, WDFY4, FANCB, DLEU7, RPTOR, PRKD1, IL7R, ZSWIM7, ATM, DUSP2, CCDC51, ZNF345, ITGAL, ALPK1, C11orf21, PCYOX1L, TNNI1, SIGLEC1, FARSA, TSPAN32, ARRB1, METTL22, PABPC1L
Column: 41392_2023_1511_MOESM2_ESM.xlsx-E6b_Regulatory_unit_top_genes-Unnamed_937
Caption: to various clusters using well-established sets of marker genes (Fig. 3c and Supplementary Data **1**)  Supplementary Data 1

Genes (27): AP4B1, CATSPER1, DUSP6, ZNF34, ARAP1, ZNF467, IKZF4, DOT1L, PRMT8, RUMY4, HVCN1, TEK, LPL, PLA2G2A, TFF1, AGBL4, APOBR, VPS52, ZNF75D, ZNF772, LRRTM1, PELO, KDM8, ACTR3B, CMTM3, RERGL, TSEN2
Column: 41392_2023_1511_MOESM2_ESM.xlsx-E6b_Regulatory_unit_top_genes-Unnamed_938
Caption: to various clusters using well-established sets of marker genes (Fig. 3c and Supplementary Data **1**)  Supplementary Data 1

Genes (42): NKX2-1, NAPG, PPRC1, C16orf89, RIMS1, IL37, ARL10, TCTA, FRS2, RND1, YJU2B, PUS1, ECE2, OBI1, HSPBAP1, ZNF140, PRKD1, SHMT2, ZNF821, AGPAT2, GTF3C4, SMARCC1, LOXL4, NLK, DCAF8, CCDC125, PCF11, YARS2, ZNF554, MRRF, EIF2AK1, RAE1, SREK1, PDCD2L, ICE1, CASTOR1, ZNF678, GCFC2, NOMO3, ATG16L2, CHAD, PROSER2
Column: 41392_2023_1511_MOESM2_ESM.xlsx-E6b_Regulatory_unit_top_genes-Unnamed_939
Caption: to various clusters using well-established sets of marker genes (Fig. 3c and Supplementary Data **1**)  Supplementary Data 1

Genes (45): FBXO5, RAD51B, ZNF189, CYGB, NTRK3, ADORA1, TNIP3, CCL3L1, KAT2A, GPR65, GAS2L3, DNASE1L3, GLI2, SPRED1, ARHGEF2, TPRG1L, ZDHHC19, FPR2, TRUB1, CALCRL, AMPH, CHD7, TNF, CCL4, SPATA12, SMOC2, SNRNP48, STAT5B, CCL3, RASIP1, PDPR, TCP11L2, COL8A2, INHBA, MRE11, GART, SIRPD, NBN, BAG4, DOCK8, CD300LB, PDE3B, RINL, ARHGAP22, AP4S1
Column: 41392_2023_1511_MOESM2_ESM.xlsx-E6b_Regulatory_unit_top_genes-Unnamed_940
Caption: to various clusters using well-established sets of marker genes (Fig. 3c and Supplementary Data **1**)  Supplementary Data 1

Genes (49): FOXF1, UACA, RFC4, ADAMTS1, NOVA1, CPQ, INMT, PALD1, LGALS2, PTGDS, BCHE, DPYSL3, FBLN1, SRPX, NOTCH4, SMOC2, GJA4, TMEM132C, MMP2, CEACAM4, A2M, MYBBP1A, ADAMTS9, CLDN11, BMP4, TIMP3, CLEC3A, CD1E, PODN, OLFML3, PRX, AEBP1, LEPR, COL6A1, MFAP4, CXCL14, LPAR6, COL6A2, DCN, TMEM100, FLT3LG, F13A1, MGP, C1S, CAPN9, CCDC159, SPARCL1, COL18A1, MCAM
Column: 41392_2023_1511_MOESM2_ESM.xlsx-E6b_Regulatory_unit_top_genes-Unnamed_941
Caption: to various clusters using well-established sets of marker genes (Fig. 3c and Supplementary Data **1**)  Supplementary Data 1

Genes (48): NIPAL1, RBM15, RB1, CEP152, E2F7, RECQL4, WDR5B, PCM1, PCNT, CEP162, C8orf48, SNX16, WDR62, CCNO, STIL, SMIM13, CENPU, RAMP1, CEP135, CALCOCO2, LBR, POGLUT3, BRCA2, CEP41, COQ8A, CEP57L1, LRRC37A2, SMKR1, ZNF407, ZBTB21, PLK4, MED7, ZNF184, ZDHHC20, BTG3, MYB, LARS2, CPAP, EZH2, SFMBT1, SCMH1, L3HYPDH, NT5E, SLFN11, IQCC, CEP295, GPR83, LZTFL1
Column: 41392_2023_1511_MOESM2_ESM.xlsx-E6b_Regulatory_unit_top_genes-Unnamed_942
Caption: to various clusters using well-established sets of marker genes (Fig. 3c and Supplementary Data **1**)  Supplementary Data 1

Genes (34): NBPF20, RPRML, ATP5F1B, LEPR, NR2F1, PAK6, GALR2, NR2C2, UBL4A, KBTBD7, KRT8, KISS1, ZNF300, SRD5A1, HSD11B2, TMEM234, SYNGR4, PRCD, BPI, GSTZ1, ATAD5, HSPA12B, TMEM101, MYOC, LEMD3, PTH2R, SCRN2, XAGE5, C6orf141, ITPRIPL1, AIMP2, MAMDC2, MYO3B, ZKSCAN7
Column: 41392_2023_1511_MOESM2_ESM.xlsx-E6b_Regulatory_unit_top_genes-Unnamed_943
Caption: to various clusters using well-established sets of marker genes (Fig. 3c and Supplementary Data **1**)  Supplementary Data 1

Genes (35): ENPP1, FBF1, ITPRIP, KCNJ12, SPRR1A, FYB1, TF, ARHGAP6, CD14, OMG, ZNF695, DYNLT3, MMP9, LAMB3, EXTL3, ZMYND15, PPP1R3F, SH2D1B, MDFIC, SHISA2, CHST6, KCTD9, IRF1, PPP1R27, SMOX, ZNF667, SERF1B, GSAP, OR8S1, SKIL, ICAM1, FLNC, SLC15A1, TPGS2, ENDOU
Column: 41392_2023_1511_MOESM2_ESM.xlsx-E6b_Regulatory_unit_top_genes-Unnamed_944
Caption: to various clusters using well-established sets of marker genes (Fig. 3c and Supplementary Data **1**)  Supplementary Data 1

Paper: PMC10256976 (part 18 of 42)
